Paper: PMC4377847
Gene lists read by software from the paper's tables and supplementary files (Rummagene). Names were converted to human gene symbols, whatever the organism studied; row order is not kept.

Column: 12864_2014_6805_MOESM1_ESM.xlsx-Supplemental_Table_1-Unnamed_1
Caption: precise identification of genes in the vicinity of the SDs. We also analysed chromosomes **1**  Additional file 1: Gene names which appear in parentheses represent current gene annotations which have been updated by Ensembl since our initial analyses took place. Table S1. putative gene duplications and expansions which correspond to partial models of known genes. In the process of the BLAT annotation step of the syntenic analysis, some additional novel models were opportunistically detected as partial models and added to Table S1. Tables S2-S3. putative gene duplications and expansions corrected to known genes or found to have non-songbird orthologs. Table S4. putative novel genes corrected to known genes or found to have non-songbird orthologs. Table S5. gene expansions not shared by all songbirds, or shared by non-songbird outgroups, as revealed by phylogenetic analysis; †: novel gene, no obvious parent gene, *: cannot determine which locus constitutes the parent gene. Table S6. refined set of syntenic disruptions (SDs) in Zebra finch relative to chicken. Red text indicates that the specific position of genes within the SD (whether they were at the start, end, within, or flanking the SD) were refined during manual curation. Thick black lines indicate tandem SDs. Green highlights SDs specific to the Zebra finch lineage. Pink highlights SDs specific to chicken lineage. Grey highlights SDs which could not be definitively assigned to either lineage. (XLSX 148 KB)
Genes (77): SYNE2, ANKRD24, CFAP47, STARD9, CLMN, PCLO, ALG13, TMEM132B, TBX15, CLOCK, CX3CL1, FBXL17, CACNA1C, PDZD2, HS6ST3, MSH3, AKAP12, EPB41L1, ADAMTSL1, MKI67, SCFD2, TUBGCP6, CLASP2, MUC5AC, ZNF654, IL16, ANKRD31, FAM13A, NAXD, SLF1, KLHL1, OSBP, RBM20, PRKX, MYO18B, SPATA13, CEP192, ANKS1B, AFF3, LAG3, NAALADL2, FBXL16, PLXNA4, ANKRD11, MUC2, SH3PXD2A, PSD3, GINS4, ZC3H3, ATAD2B, CASP8AP2, TTN, RUNX1, ZBTB16, C1orf198, FRMD7, BRD10, USP54, MYO5C, HTT, NRXN3, NIPBL, CHRD, PCDH9, CFAP44, NHSL3, TMC5, BANK1, VWDE, NPAS3, ZNF407, NEDD4, DLC1, CCDC9B, GRID2, NALF1, GREB1L

Column: 12864_2014_6805_MOESM1_ESM.xlsx-Supplemental_Table_3-Unnamed_1
Genes (84): ANKFN1, PATL1, PFKL, S100B, CAMK2B, SOX14, OBSCN, FOXC1, SPEG, RHO, STARD10, GSG1L, UBB, PRR13, VWA5B1, DGUOK, HNF4A, HRG, PRDM15, PLA2G10, KCND2, ANO4, RGS3, PATL2, PCBP3, TM4SF4, ANGPTL7, S100P, GPD1, TUBB2A, GABRB1, ANKRD9, EMCN, MAST2, UBC, VRK3, FRMPD2, SLC1A7, HEXD, SOX1, PRUNE2, CELF4, PLIN3, SLC1A2, USP6NL, TMEM151B, POLR1D, SSC4D, DUSP11, KCTD12, FOXC2, PHPT1, NMRK2, PFKM, INSRR, GPD1L, MARVELD3, AGPAT1, GSG1L2, NUMA1, LGALS1, MALT1, MAST4, TUBB2B, ATCAY, KCND3, JUP, VWA5B2, ZFYVE28, FBLN7, TWIST1, GAA, RGS10, TKFC, CAMK2G, CAMK4, PTPN13, TUBB4B, SOX21, TNFSF10, PTTG1IP, CAMK2A, ENTPD1, IGF1R

Column: 12864_2014_6805_MOESM1_ESM.xlsx-Supplemental_Table_4-Supplemental_Table_4A_supposed_novel_models_correspond_to_known_genes
Genes (130): VWA5B2, LAMB3, CBL, NUP210, CIMIP2A, RAD51B, PRKCE, EYS, DNAH1, LAMC1, CDK5RAP2, ARHGEF37, CCDC57, GRP, C6orf163, CPLANE1, DHX9, CD99, KIF7, MOCS1, UNC13A, CCDC178, OTOL1, TRHDE, MOV10L1, CCSER2, MSRB2, CSMD1, TDRD6, GTSE1, CACNA2D1, FAM13A, PIMREG, COMP, IRX5, MIA3, AK9, ZZEF1, PDZRN3, ADGRL3, ABCA1, TUSC2, CRACR2A, REP15, CELSR2, FBN1, ZFYVE28, RAMP1, METRNL, KIF17, UPK3B, TPM3, SWT1, LMTK1, MAP4, COL27A1, SESN2, APLNR, DNAH10, DST, TMEM252, TDRD12, GSDMA, C19orf44, INSL5, RAB24, PLIN1, DOCK1, NCAPD3, KIF16B, RASGRF2, MEIOC, IL12RB2, WDR64, PDZD7, IGSF3, MYADM, PDE4C, DNAJB8, APOBEC1, CORO7, NMNAT1, ABRAXAS2, MYO15B, TERB2, CLPB, INPP4B, TUSC1, NRXN3, DIAPH3, CDCA2, AGBL4, FGD2, CHCHD10, DNAH8, VSIG4, LDB3, GREB1L, HOPX, CDK12, CMYA5, FMN2, KANK1, KIF13A, SUN1, JPH2, PDE4B, HBEGF, CCDC69, MAPK15, HIVEP1, SMTN, NEBL, CCDC138, RIMS4, RARB, STKLD1, CHRAC1, CLEC18A, TRAF4, UGT1A1, PIEZO1, AQP8, MGST2, MEIS1, ARID3A, KSR1, DSCAM, MUC13, PAK3

Column: 12864_2014_6805_MOESM1_ESM.xlsx-Supplemental_Table_5-Unnamed_3
Genes (9): RPGRIP1L, LRRC32, LIMS1, ITPRIP, SSR2, LAMTOR1, ABCG2, LDHD, ZBTB46

Column: 12864_2014_6805_MOESM1_ESM.xlsx-Supplemental_Table_6-ENSEMBL_GENE_NAME_e71
Genes (894): EVA1C, SMARCC1, NAB1, APBA1, STAT1, FRMPD4, TIPE1, TIFA, ERBB4, SLC25A34, SRFBP1, KCNK5, INTS11, SDR39U1, DHCR7, CHRDL1, RHOBTB3, SLCO2B1, RNPC3, DNAJC28, CCNDBP1, UBIAD1, SPP1, SLC5A3, KLHL18, PUSL1, SRRM1, F2RL2, TALDO1, TMEM215, SMIM5, BEST1, PLEKHO1, PRKG2, INKA2, AVL9, PRNP, SH2D4A, TMEM50B, TTLL1, PALD1, NDUFAB1, MARF1, VSX1, SH3GL1, HARS2, AFF1, ZC3H12C, RGMB, STUM, COX10, KXD1, SPSB4, ELAVL2, BDH2, ELP6, IRAG2, SLC39A3, CHERP, SSPN, STAMBP, CRYM, WDR33, PARP9, MRPS6, TMEM79, GNG7, FN3KRP, DDX11, DTX4, RSPH9, NFRKB, SLCO1C1, TPCN1, EDN3, PRMT8, PPP1R21, ANKRD50, CDH8, DTD1, AADAT, DNAI4, RFESD, RAD51AP1, GART, CLDN2, ABCG2, RASSF6, MAMDC2, ADAMTS18, SEMA3B, GABPA, IPMK, ETV4, RNF115, RFK, SLC24A3, GLS, TCEA3, CLDN8, PLEKHM1, RASSF2, LOXHD1, KIFC1, SLC9A8, MYRF, GTF2I, RPS3A, CASP6, UQCRC2, SUSD2, NCMAP, IK, PRKCD, NRTN, MLLT6, RIOK2, PIK3R2, CHAF1A, ZNF608, TOMM5, TRIM2, CDS1, ZDHHC18, PPIF, UVRAG, CNKSR1, MCFD2, EPGN, POC1A, CRTAP, TUT7, ZNF593, SLITRK6, ST8SIA1, XPO1, PTPRU, CLIC6, FHL1, TRIM63, HSD3B2, MYCBP, YJU2, MYO16, RFX2, URB1, DUSP3, TFAP2A, DNAJC9, GTF2IRD1, PKD2, HDAC8, SCP2D1, DUS3L, C2CD3, AMY2B, ST8SIA4, CSGALNACT1, SUSD5, OTUD7B, PCSK5, HACD4, AMPD2, PACSIN2, PDXDC1, GCNT1, SLC30A5, CCNG2, PARP15, TPR, NAA35, TMEM231, ESF1, ATP11A, CYTH3, AMY1A, DGKQ, PTAR1, COMMD1, CRLF1, BET1L, FSD1L, ESYT3, LCLAT1, USP42, SLITRK5, TBX4, FIBIN, NEIL3, MTIF2, IGFBP7, CCND1, GPATCH8, KDM2A, SCAF4, PRR5, RCAN3, BRPF3, PITX2, IL23R, GRM2, DISP3, SLC25A36, DOCK11, CXCR5, IGFBP3, FAM151B, PHTF1, NTNG1, VPS35L, MCUB, IRS2, SLX9, SLC7A6OS, BACH1, SOX3, LBH, FANCD2, LSS, EIF4G2, SMC5, NKD1, NIPAL3, LITAF, TASP1, NUDT19, SLITRK4, GOLM1, CDC25B, SPRING1, GRIK1, ISOC1, ETNK1, GPATCH1, TRMT1L, ATP2B2, MAF, CLCF1, MPP3, DPYSL2, MAN1A2, BMERB1, DNAJB13, PYCR1, OSBP, FAM161A, VPS8, CFAP221, EEF1E1, CRHR2, STX1A, GDE1, MYADML2, SELL, NRXN1, SLC38A3, SLC12A7, ISCA1, CDH18, SRA1, ITGA9, CDH10, TOPORS, BTBD3, TECRL, RAB11B, LRBA, LOXL1, PRR16, MYB, FTH1, SLC25A1, ATP6V0A4, UFSP2, ACAA2, SOX5, CGGBP1, ARMC8, IPO8, HMG20B, CDHR5, KLHL8, SERPINC1, FEZ1, COX7C, RWDD2B, TSEN54, DBR1, TMEM51, HTR1D, DAAM2, HMBS, CDKL2, GCHFR, SIRT6, ST3GAL6, GAL3ST4, ENTPD6, FKBP8, PSMB3, TBX22, DCLRE1B, GUCY2F, PDE7B, SHC1, MAML3, SLC25A37, ALDH7A1, ADCY7, TMEM39B, ARHGEF5, ETV6, EEF2, FBXO28, PAK3, PFKFB4, MPV17L2, LIMS2, HAO2, VANGL2, ITPKB, SULT2B1, CCNH, MACROD2, BRWD3, ABTB2, MAP2K2, TACR3, ADAMTS1, PIP5K1B, FEN1, ABCA10, SFN, CR2, HS3ST4, FAIM, TCN2, COL8A1, CD86, ADRA1A, SNN, SRGAP2, PPIL4, SLITRK2, BRD7, ACSS1, GRAMD1B, ABHD12, TLR5, PRAG1, RNFT2, TMEM171, VAT1L, ZNF654, KCNN2, KIF6, LPAR1, GGN, GALNT7, USO1, LRRTM3, MAP1LC3C, GNAT2, COL11A1, PFKFB2, UTP6, OAS1, EXO1, NXPH1, MPEG1, INTU, RHOD, DUSP11, CMAS, CD55, PPCS, SLC30A2, REEP6, SPP2, TMEM59L, PSEN2, BMPR1B, FCHO2, CEP89, STAC, ST14, KCNN3, SLC22A3, CWC25, RMI2, ADAMTS8, PLA2G15, SYCP2, SCN3B, ULK1, THOP1, CHST5, SDC3, SLC8B1, EML6, CCT3, SULT1A1, NFATC3, SEC23B, NOTUM, HUNK, XDH, DTX3L, TRIM33, ATP5PO, HNRNPM, DHRS7C, DNAJC12, LRCH2, PTHLH, MTCH1, STMN1, CRYZL1, OR4M2, THBS4, LRRTM4, ITSN1, RMDN3, CELSR2, SF3B5, SMARCA5, RNF121, LIPG, FOXN2, RBM41, ABO, RTN4, REST, PKNOX2, UCP3, PCDH18, KBTBD2, TJP2, CSNK1G3, PRPF3, AQP12A, ANKRD37, MRPL45, ATP5IF1, SLC45A1, UCHL5, RUMY1, FAT4, NFIC, RRAGC, WDR82, POLR2D, LTN1, PHF21B, EPHA5, SOCS1, LLGL2, USP34, C11orf87, GSE1, WWOX, SERPINH1, NDUFAF5, IQGAP3, DUSP19, DAD1, ANKRD17, TEX264, GALNT14, MND1, GAB1, FKTN, IGLL1, LAPTM5, CFAP298, MINDY4, ARHGAP45, SNRPB, CAST, NBR1, NOCT, MYO15B, AGAP1, FANCE, PPM1K, MED13L, TDRD12, MAFG, KCNB1, SVOPL, POFUT2, AQP1, PHACTR3, TMEM161B, SEMA4A, FGF5, CCND2, S100P, ALB, PARVG, TUBGCP3, BFSP1, LNPEP, LCP2, FAM13C, NEUROD6, S100A4, NIBAN1, MREG, RPS27L, GPATCH4, MKS1, TMEM52B, EMC3, FZD2, HERC4, CRLS1, SLC6A20, GPR119, PEX11B, SIRT1, PALM2AKAP2, DND1, CD200, SLC16A9, CEP70, FOXI1, CAT, SYNDIG1, CYB561, PAAF1, OVCH2, AP5S1, ANXA4, MRC2, EHD3, SHB, SLC7A11, ITSN2, SCLT1, CCDC30, VPS11, PDLIM3, APP, SLU7, DCLK3, PTTG1, FAAP24, MRPL50, LTB4R, HMCN1, LCMT2, LAYN, PLPBP, TMEM259, ANXA11, ENOX2, BGLAP, PAXBP1, PRSS3, C1QTNF2, CAPN13, BBOX1, PPP1R17, RHBG, NGF, IGFBP1, KREMEN1, ST8SIA5, ELF2, PLD5, MARCHF2, TTBK1, LHCGR, CCNI, MBTD1, GINS3, PIGF, VWA3A, ENTREP1, RUNX1, FLRT3, UTP18, MEF2D, RDX, SYCE3, ZNFX1, TRIM24, MRGPRD, B4GALT5, DYRK4, IL10RB, MOGAT2, IVNS1ABP, CHUK, ADAMTS5, PIP4K2B, SMG5, DCP1A, FLAD1, SPAG9, TP53I3, FXN, NCSTN, ADARB1, BMP2K, SEPTIN11, HS3ST3B1, FNDC1, RGL2, GATD1, PLS3, OSGIN1, RPL23, BMP3, PDLIM5, UPF1, HDAC1, RPRD2, VEGFC, SLC44A1, CCDC42, DUSP7, TARDBP, MARVELD2, KAZN, AGA, ANKDD1B, NRK, SLC9A3, COXFA4, NKX6-1, RIGI, L3MBTL1, MYDGF, INTS13, FBXO2, APBB3, RPS6KB2, ARID1A, MAD2L1BP, STX11, ITCH, ESRP2, ACO1, WDFY3, RPS4Y1, TBC1D22B, CERS4, ZC4H2, MATN1, KATNA1, RASGEF1B, SNRPB2, NUP62CL, C2CD5, NDRG4, ZC3HAV1, HIPK1, GDPD5, NFX1, PDE1C, SLCO1A2, CRIPT, SETD7, TKT, FDXACB1, SLC7A9, FGD2, RAP1A, LRRC32, DDX54, ANKRD13D, VPREB3, IL13RA1, DHX8, LUZP1, RNF128, BRCA1, CCDC91, COL25A1, THAP4, NUDT7, SARAF, DDX10, ETFRF1, YBX3, ALG9, MRPS18A, SMPD2, POC5, RAB8B, CFAP45, RPS27A, SIK2, ZMPSTE24, CSNK1D, NADSYN1, NDUFA9, CLEC3A, TLK2, PLEKHM2, IGSF1, PDIK1L, JADE1, SELENON, ZNF804A, FAM20A, DGAT2, DDI2, DDX27, ARFIP1, SLC16A3, ACAP3, CENPE, NME2, RPS15A, HMGN1, RPGRIP1L, PHF14, ATG4B, LPAR2, GPR17, GINM1, CISD1, UQCRQ, SF3B4, KNOP1, OLFM3, LRRC14B, SV2C, PCSK2, TNPO1, ABHD13, CXXC4, FBN3, ARHGAP8, GOSR2, RRP9, HHIP, SLC27A6, SLCO1B1, YBEY, TNFSF13B, ANP32E, ICA1, ISM1, LRRC3, SYT6, IFI30, PHYHIPL, IFNAR2, EIF4EBP2, CPS1, SMIM19, TP53BP2, OPRD1, FHDC1, ANAPC10, OSTF1, GMCL1, TPCN2, HSD17B11, MAB21L2, HEMK2, CLTCL1, RCHY1, ZC3H12B, CAPN8, FERRY3, PGAP4, MEX3D, ITM2A, NEMP2, UBXN6, KDM7A, MCC, ACRBP, CLCN5, SOD2, ZCCHC24, ADAR, DYNLRB1, TMTC1, IFNK, AP1AR, FABP6, ZNF366, ARPP21, PARP1, ALAS1, SERINC5, BASP1, UBQLN4, SEC24B, SORBS2, NUP35, SUSD4, IARS1, LIX1L, AHI1, ID3, BCL9L, ARSK, SPCS3, RNF2, RC3H1, PCSK1, SLC20A2, CDC42BPA, BNIP3L, G3BP2, TSPAN2, DCBLD2, RLF, POLR2B, MTHFD2L, PUS1, ADD2, FBN2, FAM149B1, RO60, HSPA4L, LAMTOR2, PCSK4, FAR1, RSBN1, E2F2, SYNJ1, SLC35B3, ETS1, VPS45, LZTFL1, KCNK17, ZC3H12D, RASA1, MECR, SOCS5, GTSF1, SGTA, PIGV, FAM241A, GRAMD2B, CORO1B, MTFR1L, GRK2, CCP110, MTOR, ERLIN2, CDH12, SPTLC3, FZR1, CAPN6, GDF9, GRIN3A, SNX27, SRM, PIAS4, SHF, GTF2A1L, PRG4, TRPM8, PYGB, TRPM2, MTFR2, NAXE, RIN2, UNC5D, APMAP, SLC37A3, SHISAL1, MXRA5, FAR2, NTAN1, ARFGAP3, TUBAL3, MCM8, MFSD12, SLC7A6, PAQR3, FAM174A, MASP2, RHPN2, CNN2, ERRFI1, ARL6IP1, PIK3R1, MYPN, LEPROTL1, TTC24, DCP2, SLC12A2, CTNNA3, PGGT1B

Column: 12864_2014_Article_6805.pdf-6-UBE3C; 12864_2014_Article_6805.pdf-6-UBE3C_1; 12864_2014_Article_6805.pdf-6-UBE3C_2; 12864_2014_Article_6805.pdf-6-UBE3C_3
Genes (5): PTPRN2, DYNC2I1, ESYT2, NCAPG2, DNAJB6
